Paper: PMC5342417
Source: Rummagene, which extracts columns of genes from supplementary tables. Genes are given as human symbols even where the study used another organism, and not in the table's order.

Column: oncotarget-07-55290.nxml--Gene
Caption: The top ten differentially upregulated membrane protein transcripts identified in this cellular assay (Table **1**)  CagA regulated cell surface proteins and their expression in gastric cancerp-valueTMPRSS11EDPP4MMP1SLITRK6TNFRSF9CEACAM6LYPD3C6orf25SYTL2ITGA2CD68C3
Genes (12): C3 CD68 CEACAM6 DPP4 ITGA2 LYPD3 MMP1 MPIG6B SLITRK6 SYTL2 TMPRSS11E TNFRSF9
